Source: Rummagene, which extracts columns of genes from supplementary tables. Genes are given as human symbols even where the study used another organism, and not in the table's order.

Genes (26): PDK1 RAP2C HMGA2 HOXC6 USP7 XIAP SMAD4 NASP SOX4 ELK1 SOX9 PDCD4 SPATS2L TNFAIP3 LASP1 TGFBR2 FSCN1 YAP1 NLRP3 CACNA2D1 DNMT1 GBX2 MCL1 IGF1R CCN4 KDM5B
Column: ncrna-09-00009.nxml--Target_s
Caption: transplantation in mice and their association with tumor growth and/or metastasis development was reported (**Table 7**)  miRNA’s functional role in LSCC cell line modelDNMT1-SMAD4TGFBR2ELK1PDCD4PDCD4, PTENHMGA2CACNA2D1STAT3, HK2RAP2CKDM5BFGF9, NFAT5HOXC6k-Ras, MAGE-A9FSCN1cyclin D1, ROCK1, DCUN1D1ZEB1, FOXC1,SEMA4BSOX9CCAT1NLRP3XIAPTra2β, SLC7A11NEAT1Mcl-1IGF1RNASPWISP1GBX2TNFAIP3LASP1YAP1SPATS2LPDK1SOX4USP7

Paper: PMC9966707
